Source: Rummagene, which extracts columns of genes from supplementary tables. Genes are given as human symbols even where the study used another organism, and not in the table's order.

Genes (74): ABO, ACTN2, ALPK3, ASXL3, AVEN, BAG3, CCDC136, CCDC141, CDK6, CDKN1A, CDKN2A, CDKN2B, CHMP3, DMPK, DMRTA2, EPHB1, EPS15, FKBP7, FOXN3, FTO, GNPDA2, GOSR2, HDGFL1, HLA-DQB1, HLF, HP, HSD17B12, HSPB7, IRAK1BP1, KLHL3, LMF1, LPA, LSM3, MCMBP, MLF1, MLIP, MTSS1, MUTYH, NCF1, NEDD4L, NPC1, PATJ, PITX2, PKD1, PRKCA, PROM1, PTK2, PXMP4, RGS10, RNF207, SH2B3, SH3YL1, SLC22A3, SLC35F1, SLC6A6, SORT1, SPATA24, SPATS2L, SPDYE5, SRR, SSPN, STRN, SYNPO2L, TBX3, TCF19, TMEM91, USP3, USP36, USP4, VPREB3, YWHAE, ZFHX3, ZNF280B, ZNF638
Column: 42003_2025_8827_MOESM3_ESM.xlsx-TS19-Unnamed_2

Genes (79): AKR1A1, ALKBH3, ALPK2, APOH, BAG3, BHLHE41, CCDC178, CDKN2A, CDKN2B, CEBPZ, CELSR2, CEP85L, CHCHD10, CHRAC1, CHRM5, CLCNKA, COX11, CPNE5, CRK, CYTH1, DMAC2, DMWD, DNAJC18, DYSF, E2F1, EFCAB11, ENPEP, FAF1, FBXL22, FKBP7, GATAD1, GFM1, GPR153, GRIP2, GUF1, HLA-C, HLA-DRB1, HNRNPA0, HP, INPP5F, IRF5, KY, LGALS8, LSM3, MCMBP, MYO1C, MYOZ1, NCF1, NHERF2, P4HTM, PHETA1, PHIP, PLEKHA3, PLG, PRL, RAB44, RMC1, RNF103, RPGRIP1L, RPL22, SGSM2, SLC22A1, SLC25A34, SOX8, SPDYE12, SQLE, SURF1, TAPT1, TINAG, TM2D1, TMEM18, TTN, TXNDC12, TYW5, WNT3, XPC, ZFHX3, ZNF280A, ZNF592
Column: 42003_2025_8827_MOESM3_ESM.xlsx-TS19-Unnamed_3

Genes (75): ACOT7, AGO2, AKTIP, ALDH2, ALKAL2, ARIH2, BAG3, BCKDHA, CA12, CANT1, CCDC141, CDKN2C, CEP112, CEP63, CHCHD4, CHTF18, CLCNKA, CLCNKB, CRK, DPH1, ELOVL6, ETV7, FAM133B, FGFBP2, FLNC, FTCDNL1, GBGT1, GTF2IRD1, HEATR1, HLA-DQB2, INPP5F, IRX5, ITPR2, KDM3A, LPA, LRRC1, LSM3, LXN, MALT1, MCEE, MTAP, NDST2, NFIA, NMB, NME5, NTHL1, PGBD4, PLG, PLN, PMFBP1, PRAME, PRDX1, PRKRA, PSRC1, RAB44, RPL22, RPRML, SESTD1, SIX5, SLC35D4, SMARCB1, SNTA1, STING1, STXBP4, TDP1, TIAL1, TRARG1, TRIM73, TTC17, TTC39A, TTN, VARS2, VIT, XPC, ZNF572
Column: 42003_2025_8827_MOESM3_ESM.xlsx-TS19-Unnamed_4

Genes (25): ACP1, AGBL4, AKTIP, CCDC163, CPNE5, GTF2IRD2B, HEATR5B, HIC1, HLA-B, HLA-DRB5, INPP5K, LRRC37A, MAIP1, NAGK, NEUROG2, RARRES1, RASSF8, SEC23IP, SESTD1, SPOCK1, SRARP, SSTR5, TMEM116, TTN, WDR73
Column: 42003_2025_8827_MOESM3_ESM.xlsx-TS19-Unnamed_5

Genes (11): CACNA1H, ELAVL4, GPATCH11, HLA-DQA2, KCTD18, MUCL3, PKD2L2, SEC11A, SMG6, SNTG2, TRAFD1
Column: 42003_2025_8827_MOESM3_ESM.xlsx-TS19-Unnamed_6

Genes (5): EPS15, GTF2H4, HLA-DQA1, MYOT, SGO2
Column: 42003_2025_8827_MOESM3_ESM.xlsx-TS19-Unnamed_7

Paper: PMC12504458
